Paper: PMC8017964
Gene lists read by software from the paper's tables and supplementary files (Rummagene). Names were converted to human gene symbols, whatever the organism studied; row order is not kept.

Column: pnas.2014723118.sd03.xlsx-diffexpressed-UID; pnas.2014723118.sd03.xlsx-diffexpressed-NAME
Genes (2484): A2M A4GNT AARD AARSD1 ABCA3 ABCA5 ABCA6 ABCA7 ABCA8 ABCA9 ABCB4 ABCC3 ABCC9 ABCG2 ABCG4 ABI3 ABLIM1 ABTB3 ACACB ACAN ACAP1 ACER2 ACKR3 ACKR4 ACOT11 ACOT4 ACP5 ACP6 ACSL5 ACSS1 ACSS3 ACTA1 ACTBL2 ACTG2 ACTN3 ACVR1C ACVR2B ADA2 ADAM21 ADAM28 ADAM8 ADAMTS13 ADAMTS15 ADAMTS16 ADAMTS3 ADAMTS9 ADAMTSL2 ADAP1 ADAP2 ADCY4 ADCY5 ADD2 ADGRB1 ADGRD1 ADGRF5 ADGRG1 ADGRG6 ADGRG7 ADGRL3 ADH1B ADHFE1 ADM5 ADPRHL1 ADRA1B ADRA2A ADRB2 ADSS1 ADTRP AFAP1L2 AFF2 AFP AGAP2 AGT AIM2 AJAP1 AK8 AK9 AKAP19 AKAP5 AKAP6 AKR1C1 AKR1C2 AKR1C3 AKR7A3 ALDH1A1 ALDH3A1 ALDH5A1 ALG1L2 ALKAL1 ALOX5AP ALPL ALX1 ALX3 ALX4 AMACR AMH AMIGO1 AMOT AMZ1 ANGPTL1 ANGPTL4 ANGPTL5 ANK1 ANK3 ANKAR ANKEF1 ANKLE1 ANKRD18B ANKRD2 ANKRD24 ANKRD29 ANKRD35 ANKRD36 ANKRD36B ANKRD6 ANKRD61 ANKRD65 ANO1 ANO3 ANO4 ANO7 ANOS1 ANXA10 ANXA2R ANXA3 ANXA8 ANXA8L1 AOC2 AOC3 AP1M2 AP1S3 APBA2 APC2 APLN APLNR APOBEC3H APOC1 APOD APOE APOL1 APOL3 APOL4 AQP3 AR ARC ARHGAP20 ARHGAP25 ARHGAP26 ARHGAP27 ARHGAP28 ARHGAP4 ARHGAP44 ARHGAP6 ARHGDIG ARHGEF16 ARHGEF26 ARHGEF28 ARHGEF35 ARHGEF37 ARID3C ARL17A ARL17B ARL6IP4 ARL9 ARMH1 ARR3 ARSL ARTN ASAH2 ASB16 ASB2 ASB5 ASB9 ASIC3 ASIP ASNS ASPA ASPN ASPRV1 ATF7IP2 ATP1A2 ATP2A3 ATP6V1C2 ATP6V1G3 ATP7B ATP8A2 ATP8B4 ATRNL1 AURKC AXIN2 AZIN2 B3GALT5 B3GNT5 B4GALT6 BACC1 BACH2 BANK1 BARX1 BATF2 BATF3 BCHE BCL11A BCL11B BCL2 BCL2A1 BCL2L11 BCL2L2-PABPN1 BDH1 BEAN1 BEND5 BEST1 BEST4 BEX2 BEX5 BFSP1 BHLHA15 BIRC3 BMP2 BMP4 BMP6 BMPR1B BOLA2B BRINP1 BRME1 BST2 BTBD8 BTG4 C10orf143 C10orf90 C11orf91 C11orf98 C12orf56 C13orf46 C15orf62 C16orf95 C17orf107 C19orf18 C19orf38 C19orf73 C19orf81 C1GALT1C1L C1QL3 C1QTNF12 C1QTNF3 C1QTNF4 C1orf115 C1orf94 C22orf15 C2CD4D C2orf72 C2orf81 C3 C3orf49 C3orf70 C3orf80 C5AR1 C5AR2 C5orf46 C5orf63 C6orf141 C6orf52 C6orf58 C7orf25 C8G C8orf34 C9orf43 C9orf50 CA11 CA13 CA4 CA9 CABCOCO1 CABP1 CACNA1A CACNA1G CACNA1H CACNA2D3 CACNB4 CACNG4 CACNG7 CADM1 CADM3 CADPS CADPS2 CALB2 CALCRL CALHM3 CALHM6 CALML6 CAMK1D CAMK1G CAMK2A CAMK4 CAPS2 CAPSL CARD16 CARD6 CARD9 CARMIL2 CARNS1 CASP1 CASP10 CASQ1 CASS4 CASTOR1 CASZ1 CATSPER1 CATSPERT CAVIN4 CBS CBX2 CCDC102B CCDC110 CCDC116 CCDC138 CCDC146 CCDC150 CCDC152 CCDC157 CCDC17 CCDC170 CCDC171 CCDC181 CCDC183 CCDC184 CCDC190 CCDC191 CCDC192 CCDC200 CCDC3 CCDC40 CCDC54 CCDC68 CCDC69 CCDC78 CCDC81 CCDC87 CCKAR CCL11 CCL20 CCL28 CCL5 CCL7 CCN5 CCND2 CCNJL CCNO CCNP CCR10 CCR7 CCT6B CD14 CD163L1 CD177 CD200 CD24 CD27 CD300C CD36 CD37 CD4 CD40 CD7 CD70 CD72 CD74 CDC50B CDH1 CDH10 CDH15 CDH18 CDH3 CDH4 CDH6 CDH8 CDHR3 CDK11A CDK18 CDK3 CDKL1 CDKL3 CDKN1C CDNF CDO1 CDON CEACAM19 CEL CELF2 CELSR1 CELSR2 CELSR3 CES1 CES4A CFAP119 CFAP141 CFAP144 CFAP20DC CFAP251 CFAP299 CFAP44 CFAP45 CFAP53 CFAP58 CFAP69 CFAP96 CFD CFH CGA CGB3 CGB5 CGB7 CGB8 CGNL1 CGREF1 CH25H CHAD CHADL CHD7 CHDH CHI3L1 CHKB CHMP4A CHRD CHRDL1 CHRM2 CHRM3 CHRNA10 CHRNA5 CHRNA9 CHRNE CHST1 CHST15 CHST6 CHST8 CILP CILP2 CIMAP1C CISH CKLF CKLF-CMTM1 CKMT2 CLCA2 CLCN2 CLCN4 CLCNKA CLCNKB CLDN1 CLDN14 CLDN23 CLDN4 CLDN7 CLDND2 CLEC1A CLEC2A CLEC2B CLEC2D CLEC2L CLEC3B CLGN CLMN CLN5 CMKLR1 CMPK2 CMTM8 CMYA5 CNFN CNGA3 CNIH3 CNNM1 CNTD1 CNTF CNTFR CNTN1 CNTN6 CNTNAP2 CNTNAP3B COL10A1 COL11A2 COL14A1 COL17A1 COL21A1 COL22A1 COL23A1 COL24A1 COL25A1 COL26A1 COL4A5 COL6A6 COL9A2 COLEC10 COLGALT2 COMP CORIN CORO1A CORO7 COX20 COX8C COXFA4L3 CPA3 CPAMD8 CPEB1 CPEB3 CPN2 CPNE5 CPNE7 CPNE8 CPXM1 CPZ CRABP1 CRACD CRACR2A CRACR2B CREB5 CRIP1 CRISPLD1 CRLF1 CRYGS CSF1R CSF2RB CSGALNACT1 CSMD1 CSNK2A3 CST2 CSTA CTAG2 CTNND2 CTSH CTSS CTSV CTSW CTTNBP2 CUBN CUZD1 CXCL10 CXCL14 CXCL16 CXCL2 CXCL3 CXCL5 CXCL6 CXCL8 CYB5D1 CYFIP2 CYP11A1 CYP24A1 CYP26B1 CYP27B1 CYP27C1 CYP2E1 CYP2S1 CYP3A5 CYP7B1 CYRIA CYSRT1 CYTIP CYTL1 CYYR1 DAB1 DAPK1 DAPK2 DBH DBNDD2 DBP DCAF12L2 DCC DCDC2B DCLK1 DDIT4L DDN DDO DDX43 DDX47 DEF6 DEFB131B DEMA1 DENND2A DENND2D DEPDC4 DEPTOR DEXI DGAT2 DGKB DHRS12 DHRS13 DHRS2 DIABLO DIO2 DIPK1B DIRAS3 DISC1 DISP2 DKK2 DKKL1 DLK2 DLL1 DLL3 DLL4 DLX3 DLX4 DLX5 DMD DMGDH DMKN DMRT2 DMTN DNAAF11 DNAAF4 DNAAF8 DNAH1 DNAH10 DNAH14 DNAI3 DNAI4 DNAJC22 DNALI1 DNASE1L2 DNER DNM3 DOCK3 DOCK4 DOK2 DOK6 DOK7 DPP4 DPT DPY19L2 DQX1 DRC10 DRC11 DRC12 DRC3 DRD1 DRD4 DRP2 DSCAM DSG2 DTNA DTX4 DUOX1 DUOXA1 DUSP15 DUSP19 DUSP2 DUSP4 DUSP8 DYNC1I1 DYNLT2 DYNLT4 DYSF DZANK1 E2F5 EAF2 EBF2 EBF3 EBF4 EBI3 EBLN2 ECM2 ECSCR EDARADD EDN2 EDN3 EEF1A2 EEPD1 EFCAB10 EFHD1 EFNA3 EFNA5 EFR3B EGF EGFL6 EGFL8 EGFLAM EGLN3 EGR2 EGR3 EIF2S3B EIF3CL EIF4EBP3 ELANE ELAPOR1 ELAPOR2 ELFN2 ELOVL2 ELOVL3 EMB EMCN EMID1 ENHO ENOX1 ENPEP ENPP4 ENPP5 ENTPD1 EPB41 EPB41L4B EPCAM EPGN EPHA1 EPHA3 EPHA4 EPHA5 EPHB1 EPHB6 EPHX2 EPHX4 EPM2A EPPK1 EPS8L1 EPSTI1 ERAP2 ERBB3 ERCC5 EREG ERFE ERG ERICH2 ERICH5 ERMN ESAM ESM1 ESPNL ESYT3 ETFBKMT ETV1 ETV7 EVA1C EVI2A EVI2B EXOC3L1 EXOC6 EXPH5 EYA2 F11R F12 F2RL1 F2RL2 F7 F8 F8A3 FAAH FAHD2B FAIM2 FAM117B FAM131B FAM133A FAM13C FAM149A FAM162B FAM174B FAM209B FAM20A FAM222A FAM227B FAM228A FAM241B FAM24B FAM43B FAM78A FAM78B FAM86B1 FAM86B2 FAM89A FANK1 FAT3 FAXC FBLL1 FBXL2 FBXL22 FBXO16 FBXO24 FBXO41 FBXO48 FCER1G FCHO1 FCMR FDXACB1 FEM1A FGD4 FGF10 FGF13 FGF14 FGF7 FGF9 FGFR2 FGFR3 FGFR4 FGGY FGL2 FHAD1 FHDC1 FIGN FILIP1 FLG FLRT1 FLRT3 FLT1 FMC1 FMNL1 FMO4 FMO5 FNDC5 FOLR1 FOLR3 FOSB FOXD2 FOXD4 FOXE1 FOXF1 FOXG1 FOXL2NB FOXO6 FOXQ1 FOXS1 FPR1 FREY1 FRMD3 FRMD4B FRMD5 FRMPD3 FRMPD4 FRRS1 FRY FRZB FSCN2 FSIP1 FTCD FTCDNL1 FXYD1 FXYD6 FZD3 FZD5 FZD9 G0S2 GAB3 GABRA3 GABRA5 GABRB3 GABRQ GAD1 GADD45G GAL GALNT12 GALNT14 GALNT16 GALNT18 GALNT3 GAP43 GAREM1 GARIN1A GARIN5A GAS7 GASK1B GATA3 GATD3 GBGT1 GBP4 GBP5 GBX2 GCA GCH1 GCHFR GCK GCKR GCNA GDF10 GDF5 GDF6 GDPD1 GDPD2 GDPGP1 GFOD1 GGT1 GGT5 GIMAP2 GIP GIPC2 GIPC3 GIPR GJA3 GJA4 GJA5 GJB2 GJB3 GJB5 GJD2 GJD3 GKAP1 GLTPD2 GLUD2 GMFG GNA14 GNAO1 GNAZ GNG10 GNG3 GNG4 GNG7 GNG8 GNGT2 GNMT GNRH2 GOLGA6L9 GP1BA GPAT2 GPAT3 GPC2 GPM6B GPR137C GPR146 GPR150 GPR156 GPR162 GPR17 GPR183 GPR19 GPR20 GPR27 GPR37 GPR39 GPR4 GPR63 GPR65 GPR75 GPR85 GPRC5B GPRC5C GPT GRAMD1C GRB14 GREB1L GRHL1 GRIA1 GRID1 GRIK5 GRIN3B GRK3 GRP GRPR GRTP1 GSC GSG1 GSTA1 GSTM1 GSTM5 GSTO2 GTF2H2 GTF2H4 GTF2IRD2 GUCA1A GUCA1B GUCY1A2 GUCY1B1 GULP1 GYPE H1-4 H1-5 H2AC13 H2AC14 H2AC16 H2AC20 H2AC4 H2AC8 H2BC11 H2BC12L H2BC13 H2BC17 H2BC9 H3-5 H3C10 H3C11 H3C12 H3C2 H3C3 H3C6 H3C7 H4C11 H4C12 H4C13 H4C3 H4C4 H4C8 HAAO HAND1 HAND2 HAS1 HAS3 HAUS7 HBQ1 HCK HCLS1 HCRTR2 HCST HDAC10 HDAC8 HDHD2 HECW1 HERC6 HES5 HES6 HEY1 HEY2 HEYL HGD HGF HGFAC HHEX HHIP HHIPL2 HINT2 HIPK4 HKDC1 HLA-DMB HLA-DOB HLA-DPA1 HLA-F HLA-G HMSD HOATZ HOXA1 HOXA10 HOXA11 HOXA13 HOXA3 HOXA4 HOXA5 HOXA6 HOXA7 HOXA9 HOXB13 HOXB4 HOXB5 HOXB6 HOXB7 HOXB8 HOXB9 HOXC10 HOXC11 HOXC12 HOXC13 HOXC4 HOXC5 HOXC6 HOXC8 HOXC9 HOXD1 HOXD10 HOXD11 HOXD13 HOXD3 HOXD4 HOXD9 HPD HPSE HPX HR HRH2 HSD11B1 HSD17B1 HSD17B2 HSD17B6 HSF2BP HSF4 HSPA12B HSPB2 HTR1B HTR1D HTR1F HTR2A HTR2B HTR7 HUNK HVCN1 HYAL1 HYKK HYPK IBSP ICAM2 IDO1 IFI27 IFIH1 IFITM10 IFNAR2 IFNE IGDCC4 IGFBP1 IGFBP2 IGFBPL1 IGFL2 IGFL3 IGFLR1 IGSF3 IGSF5 IGSF9B IHO1 IKZF2 IL10RB IL12A IL13RA2 IL15 IL15RA IL17B IL17D IL17RD IL18 IL18BP IL18R1 IL1A IL1B IL1RN IL21R IL22RA1 IL23A IL24 IL2RB IL31RA IL33 IL33R IL34 IL36B IL36R IL4I1 IL6 IL7 INAVA INHA INHBE INKA2 INMT INO80B INPP4B INPP5J INSC INSYN2A INTU IP6K3 IQCH IQCN IQSEC3 IRAK3 IRF6 ISG20 ISL2 ISLR2 ISM1 ITGA9 ITGB1BP2 ITGB2 ITGB4 ITGB7 ITGB8 ITIH3 ITIH5 ITPKA ITPR1 ITPRIPL1 IVL IZUMO4 JAG1 JAK3 JCHAIN KALRN KANK4 KANTR KATNAL2 KBTBD3 KBTBD8 KCNA1 KCNA4 KCNA7 KCNAB1 KCNAB3 KCNC3 KCNC4 KCND2 KCND3 KCNE3 KCNH1 KCNIP1 KCNIP2 KCNIP4 KCNJ12 KCNJ15 KCNJ2 KCNJ8 KCNK1 KCNK15 KCNK3 KCNK7 KCNMB1 KCNMB4 KCNQ3 KCNQ4 KCNS1 KCNS2 KCTD14 KCTD16 KCTD4 KIAA0040 KIAA0825 KIAA1671 KIAA1755 KIF13B KIF17 KIF21A KIF21B KIF27 KIF5A KIF5C KIF9 KISS1 KIT KLF14 KLF15 KLF17 KLF8 KLHDC7B KLHDC9 KLHL13 KLHL23 KLHL3 KLHL30 KLHL35 KLHL38 KLK14 KLLN KNDC1 KPRP KRABD1 KREMEN2 KRT14 KRT15 KRT16 KRT17 KRT3 KRT33B KRT4 KRT8 KRT81 KRT86 KRT9 KRTAP2-2 KRTAP3-1 KRTAP4-12 KRTAP4-16 KRTAP4-9 KRTCAP3 KY L1CAM L1TD1 LAG3 LAMA1 LAMA3 LAMA5 LAMC2 LAPTM5 LASP1NB LAT2 LBX2 LCA5L LCE2A LCE3A LCN1 LCNL1 LCP1 LDB3 LDHAL6B LDHC LDHD LDLRAD2 LDLRAD4 LEF1 LEFTY2 LGALS2 LGALS9 LGALSL LGI4 LGR5 LHB LHFPL3 LHX2 LIF LILRB3 LIMCH1 LINGO1 LINGO2 LIPC LIPG LIPT2 LIX1 LKAAEAR1 LMO2 LMTK3 LOC102724023 LPAR3 LPAR4 LRATD1 LRATD2 LRFN1 LRFN5 LRMDA LRP2BP LRRC17 LRRC37A LRRC37A3 LRRC39 LRRC4 LRRC43 LRRC46 LRRC56 LRRC61 LRRC66 LRRC71 LRRC73 LRRC75A LRRC8B LRRC8E LRRK2 LRRN3 LRRN4 LRTOMT LSAMP LSP1 LTB4R2 LTK LUZP2 LY6G5C LYG1 LYL1 LYLDT1 LYPD1 LYPD3 LYRM9 LYVE1 M1AP MAB21L1 MAB21L2 MADCAM1 MAF MAFB MAGEB17 MAGEC2 MAGEL2 MAGI2 MAGIX MALL MAMDC2 MAML3 MAN1C1 MANEAL MAP1LC3B2 MAP1LC3C MAP2 MAP2K6 MAP6D1 MAP7 MAP7D2 MAPK8IP2 MARCO MARK1 MARVELD2 MASP1 MASP2 MATCAP2 MBNL3 MBP MC4R MCF2L MCHR1 MCTP2 MDFI MDH1B MECOM MED17 MEDAG MEI1 MEIOB MEOX1 MEOX2 MESP1 MESP2 MEST METTL24 METTL27 MEX3A MFNG MGAM MGAT3 MGAT5B MGP MIF MILR1 MIPOL1 MISFA MISO1 MISP3 MITF MKX MMP10 MMP12 MMP3 MMP8 MMP9 MMRN2 MOCOS MORN1 MORN3 MPP7 MPPED2 MPV17L MPZ MPZL3 MRAP2 MROH8 MSH5 MST1 MST1R MSTN MSX2 MT1A MT1F MT1M MTCP1 MTFP1 MTHFD2L MTHFS MTSS1 MTUS2 MX1 MX2 MYBPH MYCBPAP MYCL MYCT1 MYEF2 MYH1 MYH11 MYH15 MYH2 MYH3 MYL10 MYL3 MYL4 MYO15B MYO18A MYO1F MYO7B MYOCD MYOM1 MYOM3 MYOZ1 MYOZ2 MYOZ3 MYRF MYRIP N4BP2L1 N4BP3 NACA2 NALCN NALF1 NANOS1 NBEA NBPF10 NBPF20 NCAM1 NCAM2 NCF2 NCKAP5 NDP NDRG2 NDUFA13 NDUFA7 NDUFV2 NECTIN4 NEDD4L NEFH NEFL NEFM NEIL1 NEK10 NETO1 NEURL1 NEURL2 NFATC2 NFE2 NFE2L3 NFIA NFIB NGEF NGFR NHLRC4 NIM1K NINJ2 NIPAL4 NIPSNAP3B NKAPL NKD2 NKX2-5 NKX2-6 NKX6-1 NLGN4X NLRP10 NME1-NME2 NME5 NMNAT2 NOMO3 NOP2 NOPCHAP1 NOS3 NOSTRIN NOTUM NOVA1 NOX4 NOXA1 NPAS4 NPHP1 NPIPA5 NPIPB11 NPIPB15 NPIPB2 NPIPB3 NPIPB4 NPIPB5 NPL NPNT NPPB NPPC NPTX1 NPTX2 NR3C2 NR4A2 NR4A3 NR5A2 NRARP NRCAM NRIP2 NRK NRL NRXN2 NRXN3 NSG1 NSUN7 NTF4 NTN1 NTN3 NTNG2 NTRK2 NTRK3 NTS NTSR1 NUDT10 NUDT7 NUP210 NXF3 NXNL2 NXPH3 NYAP1 OAS1 OAS2 OAS3 OASL ODAD2 ODAD3 ODAD4 OGFOD2 OGN OLFM1 OLFML1 OLFML2A OLR1 OMD OMP OPN3 OPN4 OR1J4 OR1Q1 OR2S2 OR2W3 OSBP2 OSBPL10 OSTN OTOGL OTULINL OVGP1 OXCT2 OXT P2RX5 P2RX6 P2RX7 P2RY2 P2RY6 PABIR3 PABPC3 PABPC4L PADI1 PADI2 PAG1 PAGE5 PALD1 PALM PALM2AKAP2 PALM3 PALMD PAPLN PAPPA2 PAQR6 PARD6A PARM1 PARP8 PASK PAX3 PAX6 PAX8 PAX9 PCBP3 PCDH1 PCDH10 PCDH17 PCDH19 PCDH7 PCDH9 PCDHB10 PCDHB12 PCDHB13 PCDHB14 PCDHB15 PCDHB16 PCDHB2 PCDHB3 PCDHB5 PCDHB6 PCDHB7 PCDHB8 PCDHB9 PCDHGA1 PCDHGA2 PCDHGA3 PCDHGA5 PCDHGA8 PCDHGA9 PCDHGB1 PCDHGB2 PCDHGB3 PCDHGB6 PCDHGC4 PCSK1 PCSK1N PCSK4 PCSK5 PCSK9 PDE10A PDE11A PDE1A PDE3A PDE4D PDE6G PDE8B PDE9A PDGFB PDGFD PDGFRL PDK3 PDK4 PDLIM3 PDPN PDZD4 PDZD7 PDZK1 PEG3 PENK PERM1 PF4V1 PFN4 PGAM4 PGBD5 PGM5 PHACTR1 PHACTR3 PHEX PHKA1 PHKG1 PHOSPHO2 PHYHIP PI16 PIEZO2 PIK3C2B PILRA PILRB PINLYP PITPNM3 PITX1 PIWIL2 PIWIL4 PJVK PKIB PKNOX2 PKP1 PLA2G4A PLA2G4C PLAAT4 PLAC8 PLAC8L1 PLBD1 PLCB1 PLCL1 PLD1 PLD5 PLD6 PLEKHA6 PLEKHA7 PLEKHB1 PLEKHG1 PLEKHG4B PLEKHH2 PLK5 PLLP PLN PLP1 PLPP2 PLPPR3 PLPPR4 PLS1 PLSCR3 PLXDC1 PLXDC2 PLXNC1 PNMA2 PNMA6A PNMA8B PNPLA7 POLR2J3 POMC POMK POPDC2 POTEI PPARG PPFIA3 PPIL6 PPL PPM1H PPM1J PPM1L PPM1N PPP1R14C PPP1R2B PPP1R36 PPP2R2B PPP2R2C PPP4R4 PRAC2 PRCD PRDM16 PRG4 PRICKLE1 PRKAA2 PRKCH PRKCZ PRKG2 PRKN PRL PRLR PROC PROCA1 PROSER2 PROZ PRPH2 PRR15 PRR19 PRR22 PRRG4 PRSS3 PRSS35 PRSS51 PRSS53 PRUNE2 PRXL2A PSCA PSD PSD4 PSG1 PSG11 PSG2 PSG3 PSG4 PSG9 PSTK PSTPIP1 PTCH1 PTCH2 PTCHD4 PTGDS PTGER3 PTGER4 PTGES3L PTGIS PTGS1 PTGS2 PTH2 PTPN20 PTPN22 PTPN3 PTPRB PTPRD PTPRE PTPRH PTPRN2 PTPRQ PTPRR PTPRZ1 PWP2 PXDNL QRFP RAB11FIP1 RAB27B RAB38 RAB39B RAB3IP RAB41 RAB6B RAB9B RAD21L1 RAD51 RAD54B RAD9B RADIL RADX RAET1E RAET1G RAET1L RAI2 RALGPS1 RAMACL RANBP17 RAP1GAP RAP1GAP2 RAPGEF3 RARB RARRES1 RARRES2 RASA4 RASGRF2 RASGRP1 RASGRP2 RASGRP3 RASIP1 RASL10B RASL11A RASL11B RASL12 RASSF5 RASSF9 RBM20 RBM34 RBM47 RBP1 RBP4 RBP5 RBP7 RBPMS2 RCAN2 RCSD1 RDH5 RDM1 REEP1 REL RELN REM1 RENBP RETREG1 RFX3 RGCC RGL3 RGMA RGPD8 RGS11 RGS16 RGS17 RGS18 RGS5 RGS7 RGS7BP RGS9 RHBDL2 RHCE RHD RHEBL1 RHOU RIBC2 RIMS1 RIMS2 RIMS3 RIPK3 RIPOR2 RIPOR3 RIPPLY3 RNASE4 RND2 RNF128 RNF144A RNF157 RNF180 RNF212 RNF224 RNF32 RNFT2 ROBO2 ROBO4 ROPN1L ROR2 RPH3AL RPP21 RPRM RPS10 RPS6KA1 RPS6KA6 RPS6KL1 RPTN RRAD RSKR RSPH9 RSPO1 RSPO3 RSPO4 RTEL1 RTKN2 RTL9 RTN1 RTN4R RTN4RL2 RTP4 RUBCNL RUMY1 RUMY3 RUMY4 RXFP1 S100A1 S100A5 S100P S1PR1 S1PR5 SALL2 SAMD12 SAMD15 SAMD3 SAMD5 SAPCD1 SARDH SAXO1 SAXO2 SAXO4 SBSN SBSPON SCAMP5 SCART1 SCG2 SCGB3A2 SCIN SCN3A SCN5A SCN9A SCRG1 SCT SCUBE2 SDCBP2 SDK2 SELENOP SEMA4A SEMA4D SEMA5B SEMA6B SEMA6D SERF1B SERPINA1 SERPINA9 SERPINB10 SERPINB2 SERPINB9 SERPINI1 SETSIP SFMBT1 SFN SFRP1 SFRP2 SFRP4 SFTPD SGCA SGSM3 SH2D2A SH3BGR SH3BGRL2 SH3RF2 SH3TC2 SHANK2 SHBG SHC2 SHC3 SHC4 SHF SHISA2 SHISA3 SHISA9 SHROOM2 SIGLEC15 SIK1 SIM1 SIM2 SIRPB1 SIRT4 SIX2 SKIDA1 SLAMF9 SLC12A7 SLC13A3 SLC14A1 SLC16A6 SLC16A8 SLC16A9 SLC17A7 SLC18B1 SLC1A2 SLC1A3 SLC1A7 SLC22A23 SLC22A31 SLC22A5 SLC23A3 SLC24A3 SLC25A27 SLC25A34 SLC25A45 SLC25A53 SLC26A1 SLC27A5 SLC28A3 SLC29A2 SLC2A12 SLC2A5 SLC2A9 SLC31A2 SLC35F3 SLC37A1 SLC37A2 SLC38A11 SLC38A5 SLC39A1 SLC39A8 SLC40A1 SLC45A3 SLC47A1 SLC4A11 SLC52A1 SLC6A15 SLC6A17 SLC7A14 SLC7A4 SLC7A7 SLC7A8 SLC9A3 SLC9A9 SLCO2A1 SLCO4A1 SLFN13 SLFNL1 SLITRK1 SLN SMARCE1 SMIM1 SMIM10L2B SMIM17 SMIM43 SMKR1 SMN2 SMOC1 SMOC2 SMPD3 SNAI3 SNAP25 SNCAIP SNCB SNTG2 SNURF SNX22 SNX32 SOAT2 SOBP SORBS1 SORBS2 SOST SOX11 SOX15 SOX18 SOX2 SOX6 SOX9 SP6 SP9 SPAAR SPACDR SPAG8 SPANXB1 SPANXC SPANXD SPATA25 SPDYE6 SPECC1 SPEF2 SPESP1 SPHKAP SPIN2A SPINK6 SPINT1 SPINT2 SPIRE2 SPMIP5 SPNS1 SPON1 SPRY1 SPTB SPTBN2 SPTBN4 SPTLC3 SRCAP SRGAP3 SRPK3 SRRM3 SRSF12 SSC4D SST ST3GAL6 ST6GAL1 ST6GAL2 ST6GALNAC2 ST6GALNAC3 ST8SIA1 ST8SIA2 STAC2 STAG3 STARD9 STAT4 STEAP1B STK32A STK33 STMN2 STRA6 STRADA STRIP2 STX11 STXBP2 STYK1 SULT1B1 SULT1E1 SUPT4H1 SUSD2 SUSD3 SUSD4 SUSD5 SVEP1 SWSAP1 SYBU SYCE1L SYCE2 SYCP2 SYN1 SYNE2 SYNE4 SYNGR3 SYNPO2L SYPL2 SYT1 SYT14 SYT15 SYT16 SYT7 SYTL5 TACR1 TACR2 TACSTD2 TAF4B TAF7L TAFA3 TAGLN3 TAL2 TAS1R1 TAS1R3 TAS2R14 TAS2R31 TBC1D3L TBCE TBX1 TBX19 TBX4 TBX5 TBX6 TBXAS1 TCAF2 TCAP TCEAL2 TCEANC TCF21 TCIM TDRD1 TDRD9 TDRKH TENM4 TENT5C TESMIN TET3 TEX22 TEX29 TEX54 TEX9 TFAP2E TFR2 TGFA TGFB2 TGM1 THBS4 THEM5 THEMIS2 THNSL2 THPO THRB THSD1 THSD7B TIAM1 TIGD7 TIMP4 TINAGL1 TLCD4 TLE1 TLE6 TLL2 TLR3 TLR4 TLR6 TLX2 TM4SF20 TM4SF4 TM6SF1 TM6SF2 TM7SF2 TMC4 TMC7 TMED6 TMEFF1 TMEFF2 TMEM100 TMEM130 TMEM132B TMEM132D TMEM144 TMEM150C TMEM151A TMEM154 TMEM169 TMEM170B TMEM176B TMEM178B TMEM182 TMEM190 TMEM200C TMEM217 TMEM225B TMEM229B TMEM233 TMEM238 TMEM255A TMEM26 TMEM31 TMEM35B TMEM37 TMEM38A TMEM51 TMEM52 TMEM52B TMEM59L TMEM71 TMEM86A TMEM86B TMEM88 TMEM92 TMOD1 TMPPE TMSB15A TMT1A TMT1B TMTC1 TMTC2 TNFAIP6 TNFRSF11A TNFRSF18 TNFSF13 TNFSF15 TNFSF18 TNIK TNIP3 TNK1 TNNC1 TNNC2 TNNT1 TNXB TOMM20L TPK1 TPPP3 TRABD2A TRAPPC5 TREX2 TRHDE TRIL TRIM17 TRIM29 TRIM34 TRIM55 TRIM58 TRIM61 TRIM7 TRIM9 TRIML2 TRPC3 TRPC6 TRPV1 TSACC TSGA10IP TSHZ2 TSKS TSLP TSNAXIP1 TSPAN1 TSPAN11 TSPAN12 TSPAN15 TSPAN33 TSPOAP1 TSSK4 TSTD1 TTC12 TTC21A TTC36 TTC9 TTYH2 TUBA3D TUBB1 TUBB2B TULP2 TVP23C TYW1B UBE2QL1 UBE3D UBL4B UCN UCN2 UCP3 UNC13A UPK1A UPK2 USP2 USP43 USP51 UTS2B VAMP8 VANGL2 VASH2 VAT1L VAV3 VAX2 VCAM1 VGF VIT VMO1 VN1R1 VPREB3 VSNL1 VTN VWA5A VWA7 VWCE WDR88 WFDC1 WFDC3 WNK3 WNT10B WNT11 WNT16 WNT2 WNT2B WNT4 WNT7B WWOX XDH XIRP1 XKR5 XKR6 XPNPEP2 YPEL1 YPEL4 ZBTB37 ZC3H12B ZCCHC18 ZDHHC11 ZDHHC23 ZFHX2 ZFP2 ZFP37 ZFP57 ZFP92 ZFPM2 ZGLP1 ZHX1-C8orf76 ZIC1 ZIC2 ZIC4 ZMAT1 ZMAT4 ZMYND10 ZMYND12 ZNF114 ZNF165 ZNF169 ZNF214 ZNF221 ZNF223 ZNF235 ZNF257 ZNF273 ZNF280B ZNF285 ZNF296 ZNF311 ZNF334 ZNF337 ZNF345 ZNF365 ZNF385D ZNF391 ZNF423 ZNF443 ZNF454 ZNF460 ZNF467 ZNF474 ZNF488 ZNF492 ZNF493 ZNF497 ZNF519 ZNF525 ZNF536 ZNF546 ZNF560 ZNF571 ZNF572 ZNF573 ZNF608 ZNF630 ZNF660 ZNF665 ZNF675 ZNF678 ZNF681 ZNF695 ZNF711 ZNF713 ZNF724 ZNF730 ZNF732 ZNF763 ZNF774 ZNF793 ZNF799 ZNF804A ZNF843 ZNF850 ZNF852 ZNF853 ZNF860 ZNF90 ZNG1E ZP3 ZSCAN1 ZSCAN16 ZSCAN23 ZSCAN31 ZSCAN5A ZYG11A

Column: pnas.2014723118.sd05.xlsx-Sheet1-Unnamed_1
Genes (97): ABCC4 ACAA2 AGPAT3 AKAP11 ATP5F1A ATP5PO ATP8B1 ATP9B B3GLCT C18orf32 CABLES1 CBR1 CBS CCBE1 CCT8 CFAP410 CKAP2 COG6 COMMD6 CRYL1 CSTB CTIF CXXC1 CYB5A DGKH DOCK9 EPG5 EXOSC8 FNDC3A GAS6 GPR180 IER3IP1 IL10RB IMPACT IPO5 KATNAL1 KDSR LAMP1 LOC102724594 LPIN2 LSS MALT1 MBD2 MED4 MOCOS MPHOSPH8 MRPS6 MYOM1 NDUFV2 NDUFV3 NFATC1 NPC1 NUP58 OBI1 OSBPL1A PARP4 PCBP3 PDXK PIK3C3 POFUT2 POLR1D PPP4R1 PRMT2 PSMG1 PSMG2 PSTPIP2 PTPRM RALBP1 RCAN1 RELCH RIOK3 RMC1 RPL17 RPL21 RRP1 SAP18 SEH1L SERPINB8 SLC39A6 SLC66A2 SOD1 SPIRE1 STK24 SUMO3 SYNJ1 TTC39C UBE2G2 UCHL3 UFM1 UGGT2 UPF3A VPS26C VPS36 VWA8 WDFY2 YES1 ZBTB21
